Paper: PMC12525412
Gene lists read by software from the paper's tables and supplementary files (Rummagene). Names were converted to human gene symbols, whatever the organism studied; row order is not kept.

Column: ijms-26-09577.nxml-Table_1-Gene
Genes (9): TBC1D5, OPTN, CANX, NUP153, MAP2K2, NUP214, RAF1, SQSTM1, MAPK1

Column: ijms-26-09577.nxml-Table_2-Gene
Genes (31): CTTN, CSNK2B, PRAG1, ACIN1, CD44, SMC3, HMGA1, PCYT1A, OGFR, TRIM29, RAF1, PDS5B, SQSTM1, NDRG1, REPS1, ACLY, PABIR1, CCNY, MARCKS, S100A9, ZC3H18, ARHGEF2, PALLD, KLC4, CHMP2B, HSP90AB1, NUMA1, SEPTIN7, TPI1, MEF2D, LMO7
